Gene lists read by software from the paper's tables and supplementary files (Rummagene). Names were converted to human gene symbols, whatever the organism studied; row order is not kept.

Genes (9): TRPM1, ASAH1, TRPM6, ADRA1A, TEAD1, TRPM8, TG, CHRNB4, TRPM3
Column: 12881_2016_Article_342.nxml--Gene
Caption: The raw p-values of the top **1**  Results of Fisher’s exact test for top 10 SNPsADRA1AAGGGTRPM1TCTTTRPM6TRPM3AACHRNB4TGTRPM8ACCC

Paper: PMC5105265
